Paper: PMC7841056
Source: Rummagene, which extracts columns of genes from supplementary tables. Genes are given as human symbols even where the study used another organism, and not in the table's order.

Column: OR-25-1223.nxml--Gene_Symbol
Caption: 0.05 for association analysis. Potential candidate genes in chromosome 6p32 and 6p33 were identified (**Table 3**)  SNPs in chr6p Associated With Abnormal Decline of LVEF in Patients Treated With DOX-Based ChemotherapyHLA-CNFKBIL1ATP6V1GC6orf10TNF-αMSH5MICALTABAT1NOTCH4
Genes (7): HLA-C, LTA, MICA, MSH5, NFKBIL1, NOTCH4, TSBP1
